Paper: PMC7940361
Gene lists read by software from the paper's tables and supplementary files (Rummagene). Names were converted to human gene symbols, whatever the organism studied; row order is not kept.

Column: Data_Sheet_1.docx-0-Gene
Caption: samples and qRT-PCR has been performed in triplicate. The primers used are listed in **Supplementary Table 1**  Click here for additional data file
Genes (38): BAD, NFIX, BRCA1, KRAS, CCDC82, CENPE, BLCAP, DROSHA, FGF11, GAPDH, COL9A2, GPN2, NCOA1, ATM, CUL3, BAK1, PEAK1, CENPF, KIF11, AR, SMC3, MCL1, BRCA2, KNL1, PTEN, INHBA, NOXO1, CDKN3, TGFBR2, IER2, XIAP, KIF2A, CUL5, PPP2CB, LNPK, KIF18A, USP1, RUNX2
